Paper: PMC9886283 (part 232 of 238)
Gene lists read by software from the paper's tables and supplementary files (Rummagene). Names were converted to human gene symbols, whatever the organism studied; row order is not kept.

Column: Table1.XLSX-target_module_dn_symbol-Unnamed_210
Caption: Click here for additional data file
Genes (2480): A4GALT AAAS AAR2 AASDHPPT AATF ABCC3 ABCC8 ABHD14A ABHD3 ABHD4 ACADM ACAP1 ACAT2 ACBD4 ACKR3 ACLY ACO2 ACOT11 ACOT9 ACP3 ACTC1 ACTL6A ACTN4 ACTR1A ACTR8 ACVRL1 ACYP1 ADA ADAM11 ADAM28 ADAM30 ADAM9 ADAMTS3 ADAMTS6 ADAMTSL4 ADAR ADARB2 ADAT1 ADCY2 ADCY3 ADGRA2 ADGRL4 ADH5 ADI1 ADK ADRA2A AEN AFF1 AFG3L2 AGA AGBL5 AGO3 AGPAT4 AGPAT5 AGPS AGTPBP1 AHCY AHCYL2 AHNAK2 AIDA AIFM1 AIM2 AK1 AK2 AK5 AKAP1 AKAP10 AKAP11 AKAP13 AKAP7 AKIRIN1 AKR1A1 AKR1B1 AKR1B10 ALDH1B1 ALDH3B1 ALDH7A1 ALDH9A1 ALDOA ALG3 ALG5 ALG6 ALKBH1 ALOX15B ALOXE3 AMD1 AMOT ANAPC1 ANAPC10 ANGPT2 ANGPTL2 ANKHD1 ANKRD1 ANKRD27 ANKRD6 ANP32B ANP32E ANTKMT ANXA2 ANXA4 ANXA7 AOX1 AP3D1 AP4S1 AP5Z1 APAF1 APBB3 APEX1 API5 APLP1 APOBR APOO APPBP2 APRT AR ARC AREL1 ARF1 ARF6 ARFGEF2 ARFIP2 ARG2 ARGLU1 ARHGAP10 ARHGAP17 ARHGAP19 ARHGAP29 ARHGEF10 ARHGEF10L ARHGEF2 ARHGEF7 ARID3B ARID4A ARIH1 ARK2N ARL1 ARL2 ARL6IP1 ARL6IP4 ARL8B ARMC7 ARMC9 ARMCX1 ARMCX2 ARMCX3 ARMH3 ARNT2 ARPC1A ARPC1B ARPC2 ARPC3 ARPC5 ARPC5L ARPP19 ARPP21 ARSA ART3 ASB7 ASF1B ASH2L ASL ASNSD1 ASPH ASPHD1 ASPM ASPN ASPSCR1 ASS1 ASTN1 ASTN2 ASXL2 ATAD2 ATF1 ATF6 ATF7IP ATG2A ATG3 ATG9A ATMIN ATOSB ATOX1 ATP13A2 ATP13A3 ATP1B1 ATP1B3 ATP2B4 ATP2C1 ATP5IF1 ATP5PB ATP5PD ATP6V0B ATP6V0E1 ATP6V0E2 ATP6V1B2 ATP6V1E1 ATP8A1 ATPAF2 ATR ATRAID AUNIP AURKA AURKAIP1 AVPR1A B2M B3GALT2 B4GALT3 B4GAT1 BAG3 BANF1 BARD1 BASP1 BATF BATF3 BAZ1B BAZ2A BBC3 BBOF1 BCHE BCL11A BCL2L1 BCL2L14 BCS1L BECN1 BEGAIN BEST1 BET1L BEX3 BFAR BHMT2 BICDL1 BID BIRC5 BLNK BLTP2 BLZF1 BMAL2 BMERB1 BMP2 BMP4 BMP5 BMS1 BNIP2 BORA BORCS6 BPHL BRAF BRAP BRCC3 BRD3 BRD4 BRD8 BRD9 BRINP1 BRINP3 BRIP1 BRIX1 BRMS1 BRSK2 BSPRY BTBD2 BTBD3 BTBD8 BTN2A1 BTN2A2 BUD23 BZW1 C12orf43 C1GALT1C1 C1QBP C1orf159 C1orf174 C1orf35 C2CD3 C2CD5 C2orf72 C3AR1 C4BPB C6orf62 C9orf40 CA5B CAB39 CACFD1 CACNA1C CACNA1H CACNA1I CACNA2D3 CACNB1 CACTIN CAD CALB1 CALCOCO1 CALHM2 CAMK1 CAMK1G CAMK2N1 CAMK4 CAMKV CAMSAP1 CAND1 CANX CAPN11 CAPN15 CAPNS1 CARD14 CARF CASK CASP1 CAST CAVIN3 CBFB CBLC CBLN1 CBR1 CBR3 CBX5 CC2D1A CCDC106 CCDC177 CCDC25 CCDC57 CCDC59 CCDC69 CCDC85B CCDC86 CCHCR1 CCIN CCK CCL11 CCL23 CCN2 CCNA2 CCNB1 CCND1 CCNE1 CCNG1 CCNG2 CCNH CCNI CCP110 CCT2 CCT3 CCT5 CCT7 CCT8 CD151 CD160 CD1E CD209 CD247 CD300C CD320 CD52 CD72 CD79A CD86 CD8A CD93 CDC123 CDC20 CDC23 CDC25B CDC25C CDC34 CDC37 CDC37L1 CDC42 CDC42EP3 CDC42SE1 CDC5L CDC6 CDC73 CDCA3 CDCA4 CDCA8 CDH18 CDH2 CDH5 CDH9 CDK1 CDK10 CDK14 CDK20 CDK3 CDK4 CDK5R2 CDK5RAP3 CDK7 CDKL3 CDKN1A CDKN1B CDKN3 CDON CEACAM1 CEBPA CELF3 CELSR1 CEMIP2 CENPF CENPM CEP250 CEP55 CEP70 CERK CES2 CFAP74 CFD CFDP1 CGREF1 CHAF1B CHCHD2 CHD8 CHD9 CHEK2 CHERP CHI3L1 CHIC2 CHKB CHL1 CHMP1A CHMP2A CHMP2B CHMP4A CHST1 CHSY1 CHUK CIAO2B CIAO3 CIB2 CINP CIRBP CIT CITED2 CKLF CKS2 CLCA2 CLCC1 CLCN6 CLCN7 CLDN18 CLDN4 CLDN5 CLDND1 CLEC16A CLEC5A CLIC1 CLIC2 CLIC5 CLINT1 CLIP3 CLMN CLNS1A CLOCK CLPB CLTA CLTC CLUL1 CMPK1 CNDP2 CNIH1 CNIH4 CNKSR2 CNNM3 CNNM4 CNOT7 CNOT9 CNP CNR2 CNTLN CNTN2 CNTNAP2 COA1 COA3 COA7 COASY COG4 COG5 COG7 COL14A1 COL4A6 COL9A1 COLEC11 COLGALT1 COLQ COMMD9 COPS4 COPS5 COPS8 COQ10B COQ2 COQ7 COQ9 CORIN CORO1A CORO2A COTL1 COX11 COX7A2 CPA3 CPLX2 CPNE3 CPSF1 CPSF6 CRADD CRB1 CRBN CRCT1 CREB1 CREB3 CREB5 CREG1 CRK CRKL CRMP1 CRTAP CRY1 CRY2 CRYM CS CSAD CSE1L CSGALNACT2 CSK CSNK1D CSNK1G1 CSRP1 CSTF1 CTAGE9 CTBP2 CTPS1 CTSL CUL2 CUTC CUX1 CWH43 CXADR CXCL6 CXCR3 CYB561 CYB561D2 CYB5R3 CYB5R4 CYBA CYBC1 CYC1 CYCS CYLD CYP2D6 CYP3A4 CYREN CYTIP CZIB DAG1 DAGLA DAP DARS1 DAZAP1 DBF4 DBP DCLK2 DCLRE1A DCTPP1 DCX DCXR DDAH2 DDB2 DDX1 DDX18 DDX21 DDX23 DDX27 DDX31 DDX43 DDX46 DDX47 DDX50 DDX54 DDX56 DENND1B DENND2B DENND4A DENR DERL1 DFFA DGAT1 DGKQ DHCR7 DHFR DHRS7 DHTKD1 DHX15 DHX57 DHX8 DIAPH1 DIO3 DIP2C DIPK2B DKK1 DLC1 DLD DLG2 DLG5 DLX5 DMXL1 DNA2 DNAAF5 DNAH17 DNAI4 DNAI7 DNAJA1 DNAJB1 DNAJB5 DNAJC1 DNAJC17 DNAJC2 DNAJC28 DNAJC9 DNM1L DNM2 DNMT3A DOC2A DOK2 DOK5 DONSON DOP1A DOP1B DPM2 DPP3 DPP6 DPYSL3 DR1 DRICH1 DSCC1 DSG3 DTL DTX2 DTYMK DUSP12 DUSP14 DUSP2 DYNC1H1 DYNC2I1 DYNLRB1 E2F4 EBLN2 EBP ECH1 ECHDC1 ECHDC2 ECPAS ECSIT ECT2 EDEM2 EDN1 EDN3 EEF1A1 EEF1A2 EEIG1 EFNA5 EFNB1 EFNB2 EFR3B EFS EGFL6 EGLN1 EGLN3 EGR4 EHBP1 EIF1 EIF1AX EIF2B1 EIF2B4 EIF2D EIF2S1 EIF3E EIF3I EIF3K EIF4A1 EIF4A3 EIF4EBP1 EIF5 ELAPOR1 ELF1 ELK1 ELN ELOVL4 ELOVL6 ELSPBP1 EMC1 EMC6 EMC8 EMD EML1 ENC1 ENDOG ENG ENO1 ENOPH1 ENOSF1 ENTPD1 ENTR1 ENTREP1 ENTREP2 EPB41L2 EPB41L5 EPHB6 EPM2A EPN2 EPN3 EPRS1 EPS15 EPS8 ERBB2 ERBB3 ERBIN ERCC6L ERG28 ERGIC2 ERLIN1 ERN1 ERP44 ESM1 ESPL1 ESR2 ESRP2 ETFB ETV7 EVC EXOSC2 EXOSC8 EXT1 EXTL1 EZH2 F10 F13A1 FAAP100 FABP5 FABP7 FADD FAF2 FAM111A FAM149B1 FAM193A FAM193B FAM216A FAM234B FANCE FANCG FANCI FANCL FASTKD1 FAT1 FBLN1 FBN2 FBP1 FBRS FBXL18 FBXO21 FBXO34 FBXO7 FCER1G FCGR2C FCN1 FDFT1 FDPS FDX1 FECH FEN1 FEZF2 FFAR3 FGD2 FGF7 FGFR2 FHL2 FHOD1 FHOD3 FIS1 FKBP10 FKBP2 FKBP3 FKBP4 FKBP8 FN1 FN3KRP FNDC4 FOLR3 FOXA2 FOXC2 FOXD2 FOXF2 FOXJ3 FOXK2 FOXM1 FOXP3 FOXRED2 FPGT FPR1 FPR2 FPR3 FRMPD1 FRMPD4 FRY FSCN1 FSD1 FST FSTL3 FTH1 FTL FTO FTSJ1 FUCA1 FUS FUT1 FUT8 FXR2 FZD3 FZD4 FZD9 G3BP1 G3BP2 GABBR2 GABPB1 GABRA1 GABRA2 GABRD GABRE GADD45A GAGE1 GALK2 GALNS GALNT1 GANAB GATD3 GBX2 GCK GCKR GDAP1 GDE1 GDF15 GDI2 GDPD3 GEMIN2 GEMIN4 GEMIN6 GET1 GFI1 GFUS GGA3 GGNBP2 GIMAP5 GINS3 GIPC1 GJA1 GJA5 GLB1 GLDC GLO1 GLOD4 GLRX3 GLS GLUD1 GMCL1 GMDS GMNN GMPS GNAI3 GNAS GNB5 GNE GNG10 GNG13 GNL3 GNLY GNPAT GNRH1 GNS GOLGA7 GOLPH3L GPAA1 GPD1L GPI GPN3 GPNMB GPR137 GPR143 GPR153 GPR20 GPR3 GPR63 GPR85 GPRASP3 GPRC5C GPS1 GRAMD1B GRAP GRB2 GRIA4 GRIK1 GRIK4 GRK3 GRM1 GRN GRPEL1 GRTP1 GSDMB GSN GSS GSTP1 GTF2A2 GTF2E2 GTF2H4 GTF2H5 GTF2IRD1 GTF3A GTPBP2 GTPBP4 GTPBP8 GTSE1 GUCY1A1 GYPC H1-0 H1-3 H2AC13 H2AX H2AZ1 H2BC11 H6PD HACD2 HADHA HARS1 HARS2 HAUS4 HCCS HCFC1 HDAC1 HDAC4 HDC HDDC2 HDGF HEMK1 HEMK2 HEPH HES1 HGH1 HIF1A HIF1AN HIF3A HIGD2A HINFP HIRIP3 HLA-DQA1 HLA-DQB2 HMGA1 HMGB1 HMGB3 HMGN1 HMGN4 HNMT HNRNPA1 HNRNPA2B1 HNRNPAB HNRNPD HNRNPDL HNRNPF HNRNPK HNRNPM HNRNPUL1 HOXA10 HOXA5 HOXA6 HOXB7 HOXC10 HOXC5 HOXC6 HPCAL4 HPD HRH1 HS1BP3 HS6ST1 HSD11B2 HSD17B10 HSD17B11 HSD17B3 HSDL2 HSPA14 HSPA1L HSPA4L HSPA6 HSPA8 HSPA9 HSPB1 HSPD1 HSPE1 HSPH1 HTR1E HYAL2 HYAL4 HYI IARS1 IBTK ICAM3 ICAM5 ICE2 ICMT IDH1 IDH2 IDH3B IDI1 IDO1 IDS IER3 IFITM2 IFRD1 IFRD2 IFT20 IFT25 IFT38 IFT74 IGFBP4 IGSF6 IKBKG IKZF2 IL10RA IL18R1 IL1B IL36R IL6ST ILK IMPA1 IMPA2 IMPACT INCENP ING3 INO80B INPP1 INPP5B INPP5K INSIG1 INSIG2 IPO13 IPO5 IPO7 IPO8 IQCB1 IQCK IQSEC2 IRAK1 IRF2BP1 IRF6 IRF9 IRX5 ISCU ISOC2 ITCH ITGA8 ITGA9 ITGAM ITGAV ITGB1 ITGB1BP1 ITGB3BP ITGB7 ITPK1 ITPRID2 JADE1 JADE2 JAG1 JAKMIP2 JCAD JMJD1C JMJD6 JPH2 JPT1 JRKL KANK2 KANSL1L KARS1 KAT6A KBTBD11 KCNA1 KCNAB1 KCNAB2 KCNAB3 KCNB1 KCNC1 KCNH2 KCNH6 KCNK12 KCNK15 KCNK3 KCNMB1 KCNMB2 KCNMB3 KCNN2 KCNV1 KCTD12 KCTD5 KDM3A KDM4C KDM5A KDM5C KHSRP KIAA0040 KIAA0319 KIAA0513 KIAA0930 KIF14 KIF17 KIF18B KIF20B KIF21B KIF4A KIF5B KIFAP3 KIFBP KIFC1 KIN KIRREL1 KITLG KL KLF3 KLF8 KLHDC4 KLKB1 KNL1 KPNA2 KPNA5 KPNA6 KREMEN2 KRT10 KRT14 KRT23 KRT32 KRT7 KRT76 KTN1 LAMB4 LAMC3 LAMP5 LANCL1 LAPTM4B LARP4 LARP7 LARS1 LARS2 LASP1 LATS1 LCK LDB2 LDLRAP1 LETMD1 LFNG LGALS1 LGALS4 LGI1 LGMN LIG1 LILRA3 LILRB4 LIMA1 LIMK1 LIMS2 LMCD1 LMO7 LNPEP LPAR6 LPCAT1 LPGAT1 LPIN2 LPP LRBA LRCH4 LRFN3 LRIG2 LRPAP1 LRRC32 LRRC42 LRRC8E LRRTM4 LSG1 LSM2 LSM4 LSM5 LSP1 LTA4H LTF LTN1 LUZP1 LXN LYPD3 LYPLA1 LYRM4 MACF1 MADCAM1 MADD MAGI2 MAGOHB MAK MAN1C1 MAP2K2 MAP2K3 MAP3K1 MAP3K10 MAP3K5 MAP4 MAP4K1 MAPK11 MAPK7 MAPK8IP1 MAPK8IP2 MAPK9 MAPKAP1 MAPKAPK2 MAPT MARCKSL1 MATN1 MBNL2 MBOAT7 MCF2 MCM10 MCM3 MCM6 MCM7 MDM2 MDN1 ME1 MECP2 MED13 MED17 MED6 MED9 MELK METAP1 METRN METTL9 MEX3C MFSD6 MGAT1 MGAT3 MGLL MGST2 MID2 MIF MINPP1 MIPEP MIS18A MKI67 MKLN1 MKNK1 MKRN2 MLEC MLF1 MLX MMP15 MMP16 MMRN1 MMS19 MNDA MNS1 MOAP1 MOB1A MOB3B MOCS1 MOG MORC4 MPC2 MPDU1 MPHOSPH6 MPZL2 MRAS MREG MRNIP MRPL11 MRPL13 MRPL15 MRPL19 MRPL22 MRPL23 MRPL34 MRPL42 MRPL49 MRPL58 MRPL9 MRPS10 MRPS16 MRPS18B MRPS2 MRPS35 MRPS7 MRTO4 MS4A6A MSL1 MSMO1 MSRA MSRB2 MT2A MTA2 MTDH MTERF1 MTERF3 MTFR1 MTHFD1 MTOR MTPAP MTRR MUC5B MUTYH MXD3 MYBL2 MYBPC3 MYBPH MYCBP MYCL MYCT1 MYD88 MYH11 MYL9 MYO16 MYO1C MYO5A MYO9B MYOF MYOM1 MYOM2 MYOZ3 N4BP2L2 NAA10 NAA15 NAALADL1 NAB1 NAB2 NABP2 NACA NADSYN1 NAE1 NAGK NAGLU NAGPA NALF2 NAP1L1 NAP1L2 NAPG NAT10 NAT9 NBL1 NCAPD2 NCAPG NCAPH NCBP3 NCDN NCF2 NCLN NCOA4 NDOR1 NDRG2 NDST3 NDUFA1 NDUFA3 NDUFAF3 NDUFS6 NDUFS7 NDUFS8 NECAB2 NECAP2 NECTIN1 NECTIN2 NEFH NEIL3 NEK11 NEK2 NEK4 NELFB NELFE NEMP1 NENF NES NET1 NEU1 NEU3 NFASC NFATC1 NFE2L1 NFIB NFIC NFIL3 NHLH1 NHP2 NID1 NIP7 NIPAL3 NIPSNAP1 NIPSNAP3B NISCH NIT2 NKTR NKX2-2 NLE1 NLGN4Y NME4 NMT2 NOAZFP NOC3L NOD1 NOL11 NOL6 NOL9 NOLC1 NOP10 NOP14 NOP16 NOP56 NOTCH3 NOX4 NPAS2 NPAT NPC2 NPIPA1 NPL NPRL2 NR3C2 NR4A2 NR4A3 NRDE2 NREP NRIP1 NRIP2 NSA2 NSD2 NSUN5 NTAN1 NUDCD3 NUDT11 NUMA1 NUP155 NUP188 NUP205 NUP37 NUP62 NUP85 NUP93 NVL NXPH4 OCEL1 OFD1 OGDH OGFOD2 OGFRL1 OGT OLFML1 OLFML2A OPA1 OPRL1 OR12D2 OR12D3 ORC2 ORC6 OSBPL10 OSER1 OSGEPL1 OVOL1 OXA1L OXLD1 OXSR1 P2RY14 P4HA1 P4HA2 PABPC1 PACC1 PACSIN2 PAFAH1B1 PAFAH1B3 PAICS PAIP2B PAK2 PAK5 PALLD PALM PALS1 PAM16 PAOX PAPPA PAPSS1 PAQR3 PAQR4 PARD3 PARD6A PARG PARP2 PARP3 PATZ1 PBXIP1 PCBD1 PCBP4 PCDH17 PCDHB6 PCDHGA3 PCGF2 PCGF3 PCLAF PCLO PCM1 PCMT1 PCNA PCNX2 PCNX4 PCSK2 PCSK7 PCYT2 PDCD1LG2 PDE1C PDE5A PDGFA PDGFB PDGFRA PDHB PDHX PDIA4 PDIA5 PDIA6 PDLIM1 PDLIM2 PDPR PDS5A PDS5B PDXK PDZD2 PDZD7 PDZD8 PEA15 PEBP1 PEG10 PEMT PEPD PER1 PEX10 PEX26 PEX3 PEX5 PFDN1 PFKFB4 PFN1 PGAM1 PGAP4 PGD PGF PGGT1B PGM1 PGRMC1 PGRMC2 PHB1 PHB2 PHC1 PHC2 PHF20 PHF24 PHIP PHKA2 PICALM PIGB PIGN PIGZ PIK3C2B PIK3CB PIK3CD PIK3CG PIK3R1 PIM1 PINK1 PIP4K2A PIP5K1C PITPNA PITRM1 PKIG PKM PKN1 PLA2G12A PLA2G3 PLA2G4A PLA2G6 PLA2R1 PLAT PLAUR PLCB1 PLCB4 PLCG1 PLCL1 PLD3 PLEK PLEKHA5 PLEKHH3 PLEKHM1 PLEKHO2 PLIN3 PLOD2 PLPP3 PLPPR2 PLSCR1 PLXNA1 PMF1 PMM2 PNISR PNKP PNMA1 PNMA8A PNMT PNP PNPO POFUT1 POGK POGZ POLA1 POLA2 POLB POLE POLE3 POLI POLM POLQ POLR1E POLR2B POLR2C POLR2D POLR2I POLR2K POLR2L POLR3C POLR3D POLR3G POLR3K POMGNT1 POMP POP5 POT1 POU2AF1 POU2F2 PPFIA2 PPFIBP1 PPIB PPIE PPIP5K2 PPM1D PPP1CA PPP1CC PPP1R10 PPP1R12B PPP1R37 PPP1R8 PPP1R9A PPP2R2A PPP2R2B PPP2R3A PPP2R3C PPP2R5A PPP2R5D PPP2R5E PPP3CA PPP3CB PPP3CC PPP4R3A PPP6R1 PPP6R2 PPWD1 PRC1 PRDM1 PRDM13 PRDX1 PRDX4 PRIM2 PRKACA PRKAG2 PRKAR1B PRKCSH PRKDC PRKN PRKRA PRKX PRLR PRMT2 PRODH PROZ PRPF19 PRPF4 PRPF6 PRPF8 PRPS1 PRPSAP1 PRR13 PRR14 PRSS16 PRUNE2 PRX PSD4 PSEN1 PSG2 PSIP1 PSMA3 PSMA4 PSMB3 PSMB4 PSMB7 PSMC1 PSMC4 PSMC6 PSMD10 PSMD14 PSMD4 PSME1 PSME3 PSMG1 PSRC1 PTBP1 PTGES3 PTGFR PTK2 PTMA PTPA PTPN1 PTPN7 PTPRB PTPRF PTPRN2 PTPRO PTPRU PTRH2 PTTG1 PUF60 PUM1 PWP1 PXMP2 PXMP4 PXN PYGM PYGO1 QDPR QSER1 R3HDM1 R3HDM4 RAB11B RAB14 RAB21 RAB22A RAB26 RAB33B RAB3D RAB40B RAB7A RABEPK RABGAP1 RABGGTA RACGAP1 RAD51 RAD52 RAD9A RALGPS2 RALY RAN RANBP2 RAP1B RAPGEF3 RAPGEF5 RARRES1 RASGRF1 RASL11B RASSF4 RB1CC1 RBCK1 RBFOX2 RBL2 RBM14 RBM23 RBM25 RBM28 RBM34 RBM38 RBM39 RBM4 RBM41 RBM6 RBMS2 RBX1 RCAN2 RCC1L RCN2 RCOR1 RCOR3 RELA RELB RENBP REPIN1 RERE REST RETREG3 RFC2 RFC3 RFC4 RFK RFX3 RGS11 RGS7 RHBDL1 RHCE RHOA RHOBTB2 RHOF RIC3 RIDA RIMS1 RIMS2 RING1 RIOK2 RIOK3 RIPK1 RIPK2 RNASEH2A RNF125 RNF126 RNF128 RNF167 RNF208 RNF25 RNF34 RNF40 RNF43 RNF5 RNGTT RNH1 RNMT RNPEP RNPS1 ROGDI ROR1 RPA1 RPA4 RPAP2 RPH3AL RPIA RPL10A RPL12 RPL13A RPL18 RPL19 RPL27 RPL30 RPL31 RPL32 RPL35 RPL35A RPL36 RPL38 RPL39L RPL41 RPL7A RPLP1 RPN1 RPP30 RPRD2 RPS12 RPS14 RPS15A RPS17 RPS19 RPS20 RPS21 RPS23 RPS27L RPS29 RPS3 RPS3A RPS4X RPS4Y1 RPS6KA5 RPS6KA6 RPS6KB2 RPS9 RPSA RRAGD RRM1 RRP12 RRP15 RRP1B RSAD1 RSAD2 RSL1D1 RSL24D1 RSU1 RTN2 RTN3 RTRAF RUFY1 RUNX2 RUSC1 RUSC2 RUVBL1 S100A11 S100A8 S100PBP SAC3D1 SACS SALL2 SAMD4A SAP30BP SAYSD1 SBSPON SCAF11 SCAMP3 SCAND1 SCARB1 SCG2 SCG5 SCGB1D2 SCN2B SCN4A SCN8A SCNN1B SCNN1D SCP2 SDC1 SDC4 SDCBP SDHAF3 SDHB SDR39U1 SEC11A SEC13 SEC14L5 SEC23IP SEC61A2 SEC61G SECISBP2L SELP SEMA4A SEMA4D SEMA6D SENP3 SENP6 SERPINA5 SERPINA7 SERPINB1 SERPINB7 SERPINE2 SERTAD2 SETD3 SETD6 SEZ6L2 SF3A1 SF3B2 SFPQ SFRP1 SGCB SGCG SGPP1 SH2D3A SH3BGRL SH3BP4 SH3PXD2A SHB SHLD2 SHMT1 SHOC2 SIAH2 SIGLEC9 SIRPA SIRT3 SIRT6 SIX1 SKAP1 SKIC2 SLC12A6 SLC12A7 SLC14A1 SLC14A2 SLC15A2 SLC16A2 SLC1A2 SLC1A5 SLC24A1 SLC24A2 SLC24A3 SLC25A10 SLC25A15 SLC25A17 SLC25A3 SLC25A36 SLC25A38 SLC25A4 SLC25A44 SLC25A5 SLC25A6 SLC27A6 SLC28A3 SLC2A6 SLC31A2 SLC35A1 SLC35A5 SLC35B1 SLC35F6 SLC36A1 SLC37A4 SLC38A1 SLC38A6 SLC3A2 SLC41A3 SLC43A3 SLC44A4 SLC49A3 SLC4A3 SLC5A6 SLC66A2 SLC67A1 SLC6A12 SLC6A13 SLC6A9 SLC7A1 SLC7A11 SLC7A4 SLC7A7 SLC8A2 SLCO3A1 SLIRP SLIT3 SMAD4 SMARCA4 SMARCC1 SMARCD1 SMARCD2 SMC4 SMC5 SMG9 SMPX SMU1 SNAI1 SNAPC1 SNF8 SNIP1 SNRNP200 SNRNP25 SNRNP40 SNRNP70 SNRPB2 SNRPE SNRPF SNRPN SNX5 SNX6 SOCS7 SORT1 SOX3 SP3 SP4 SPAG16 SPAG9 SPATS2L SPCS3 SPDL1 SPOP SPOUT1 SPRED2 SPRY1 SPRY2 SPRYD7 SPTBN4 SPTLC1 SPTLC2 SREBF1 SREK1 SRGAP3 SRI SRM SRP54 SRSF1 SRSF7 SSB SSBP1 SSX7 ST14 ST18 ST8SIA3 ST8SIA5 STAM2 STAP1 STAP2 STARD3 STARD5 STAU1 STIL STMN1 STMN2 STOM STON1 STUB1 STX3 STXBP3 SULF1 SULT1A2 SUSD5 SUV39H1 SUZ12 SV2A SYK SYMPK SYN1 SYNCRIP SYNGR1 SYNJ1 SYPL1 SYT13 SZT2 TAB2 TAC1 TACC3 TACO1 TADA3 TAF1 TAF10 TAF1B TAF5L TAF6L TAGLN2 TALDO1 TAPBPL TARBP2 TARS1 TASOR TATDN2 TBC1D10B TBC1D13 TBC1D16 TBC1D17 TBC1D19 TBC1D4 TBC1D8B TBCB TBPL1 TBX1 TBX6 TCEA1 TCEAL2 TCERG1 TCF4 TCN1 TDP1 TDRKH TECPR2 TECR TEF TEFM TELO2 TENM3 TENT4A TEP1 TERF1 TES TESK1 TEX264 TFAP2C TFAP4 TFB2M TFDP2 TFIP11 TGFB1I1 TGFBRAP1 TGM3 TGOLN2 THADA THAP1 THAP11 THBS2 THYN1 TIAL1 TIMELESS TIMM10 TIMM13 TIMM17A TIMM8A TIMM9 TIMP1 TIMP4 TIPARP TJP1 TK1 TLE1 TLK2 TLL2 TLR2 TLR3 TLR5 TLR7 TM4SF1 TM9SF2 TMC5 TMCO1 TMCO6 TMED10 TMED2 TMED3 TMEM100 TMEM106B TMEM11 TMEM151B TMEM176B TMEM184B TMEM230 TMEM243 TMEM258 TMEM260 TMEM35A TMEM38B TMEM39B TMEM40 TMEM45A TMEM47 TMEM53 TMEM59 TMEM8B TMEM97 TMPRSS3 TNF TNFRSF10D TNFRSF12A TNFRSF1A TNFRSF21 TNFSF10 TNFSF12 TNFSF9 TNNI3 TNNT1 TNPO1 TNPO2 TNS1 TNS4 TOE1 TOGARAM1 TOM1L2 TOP1 TOP2A TOPBP1 TOR1A TOR1AIP1 TOR3A TP53I11 TP63 TP73 TPGS2 TPI1 TPM1 TPM4 TPO TPPP TPRKB TRA2B TRAF3 TRAF3IP3 TRAF4 TRAFD1 TRAK2 TRAPPC12 TRAPPC13 TRAPPC2 TRAPPC4 TRAPPC6A TRDMT1 TRIB3 TRIM2 TRIM27 TRIM29 TRIM3 TRIM44 TRIM68 TRIP10 TRIP12 TRIP6 TRMT112 TRMT61B TSC22D3 TSEN34 TSKU TSLIG2 TSNAXIP1 TSPAN13 TSPAN2 TSPAN3 TSPAN4 TSPAN6 TSPAN9 TSPO TSPOAP1 TSPYL1 TSPYL5 TSR1 TSR2 TSR3 TTC9 TTK TTLL12 TTLL7 TUBA1B TUBA4A TUBB TUBB3 TUBB4A TUBB4B TUBD1 TUBGCP3 TULP3 TWF2 TXLNA TXNDC15 TXNL4A TYMS TYR TYROBP U2AF1 U2AF2 UAP1 UBA2 UBA3 UBAP2 UBAP2L UBE2A UBE2G1 UBE2I UBE2J1 UBE2K UBE2S UBE2V2 UBE3C UBOX5 UBR2 UBXN2B UCHL5 UCKL1 UCP3 UFM1 UGCG UMPS UNC13A UNG UPF3B UQCC1 UQCR10 UQCRC1 UQCRC2 UQCRFS1 UQCRH UQCRQ URM1 UROS USF2 USH1C USO1 USP1 USP12 USP33 USP47 USP48 USP49 USP7 USP8 UTP11 UTP14A UTP20 UTRN UVRAG UXT VASH1 VAV2 VCL VCP VCPIP1 VDAC2 VEGFA VEZF1 VGLL4 VHL VIM VIPR2 VKORC1 VOPP1 VPS39 VPS4A VRK1 WASF2 WASHC3 WBP1L WBP2 WBP4 WDR1 WDR11 WDR19 WDR3 WDR33 WDR43 WDR45B WDR6 WDR82 WDTC1 WEE1 WHRN WIZ WNT7A WRN WSB2 WWC1 WWC2 XBP1 XCL1 XDH XK XPO4 XPO6 XPOT XYLT1 XYLT2 YIF1A YKT6 YLPM1 YPEL5 YRDC YTHDC1 YWHAE YWHAQ ZBTB1 ZBTB14 ZBTB39 ZBTB5 ZBTB7B ZC2HC1C ZC3H11A ZC3H15 ZEB2 ZER1 ZFAND1 ZFAND6 ZFHX2 ZFP2 ZFP36L1 ZFR2 ZKSCAN3 ZKSCAN4 ZKSCAN8 ZMAT5 ZMIZ2 ZNF132 ZNF135 ZNF14 ZNF142 ZNF146 ZNF165 ZNF197 ZNF222 ZNF225 ZNF226 ZNF234 ZNF277 ZNF304 ZNF34 ZNF343 ZNF350 ZNF385D ZNF391 ZNF415 ZNF440 ZNF451 ZNF574 ZNF576 ZNF623 ZNF638 ZNF646 ZNF654 ZNF669 ZNF74 ZNF770 ZNF787 ZNF79 ZNF804A ZNF821 ZNHIT1 ZNHIT2 ZNHIT3 ZWILCH ZWINT
